Paper: PMC9822106 (part 77 of 178)
Source: Rummagene, which extracts columns of genes from supplementary tables. Genes are given as human symbols even where the study used another organism, and not in the table's order.

Column: pcbi.1010761.s009.xlsx-Epi_GEMs-V1581
Genes (47): EMP1, ZNF320, OLFML2B, CC2D1A, ANKRD27, CDS2, NR4A1, RASA3, USE1, SELENOO, LHPP, PACS1, HSD17B7, KLHDC10, PATL1, ARRDC2, PRCD, COL9A3, STAG3, TREM1, GM2A, RABEP2, NBEAL2, RLF, WWP1, TMPRSS11B, ZBTB35, PGAP6, ACSS1, CPNE2, PIK3CA, PLEKHH2, ALDH3A1, IL4R, ANO9, ZNF236, KREMEN2, PGAP1, SIPA1L1, PTCD3, KANSL1, ZCCHC3, APOOL, MORC3, FASTKD5, ZNF8, LPAR5

Column: pcbi.1010761.s009.xlsx-Epi_GEMs-V1582
Genes (44): RNF169, THBD, TMPRSS2, PPP2R5E, RAB11FIP4, AEBP2, RC3H2, ZG16B, PDPK1, R3HDM2, SERPINB7, PDPN, VPS45, CPNE2, NOTCH2, PAQR3, CLSTN1, ARID4A, BCL2A1, TNFRSF10A, SPON2, AP1G2, CYP24A1, ENC1, ORAI2, OAF, NR2F1, PSTPIP2, CORO7, TUBGCP2, AGK, C1orf174, RUNX1, XPO7, ZNF143, MMD, ZNF546, SPTLC2, AKR1B10, CALCOCO1, ZNF419, MTG1, COQ7, SNX30

Column: pcbi.1010761.s009.xlsx-Epi_GEMs-V1583
Genes (43): ZBTB18, CLOCK, KLHL15, CAPN12, DDIT3, CPSF7, SWT1, CCL21, STXBP3, ZNF738, GTF2IRD2, SPOPL, ATG7, ZDHHC6, NPLOC4, CSNK1G3, AGAP4, IRAK3, RAB13, CENPM, PANK4, CFL2, SAMTOR, ARHGEF7, BCAM, MCM5, ZNF480, NPAT, NIBAN2, TMEM41B, CCDC32, QRICH1, SETD7, DUSP14, MGA, ID4, MAP7D3, PLCG1, CNBD2, CCDC3, KDM2B, SLC25A37, MED15

Column: pcbi.1010761.s009.xlsx-Epi_GEMs-V1584
Genes (43): APOL2, DNAJA4, SFSWAP, RELL2, TBCD, ATAD2, ZRANB1, FBN2, SETD7, PPM1K, TMTC2, TNPO3, TCF4, SRBD1, ZDHHC20, AXIN1, U2AF1L4, FAM110D, AASDH, MACIR, SLC35E1, ST6GALNAC6, MTHFR, PMEPA1, KIF1B, ZNF222, ZNF468, P2RY13, MTM1, ZNFX1, EXOSC6, LRRC2, CD79B, DBT, CDK13, ITPR1, SMIM8, DCLRE1C, WBP1, PLAG1, FBXO11, MCOLN1, PDLIM5

Column: pcbi.1010761.s009.xlsx-Epi_GEMs-V1585
Genes (48): ZNF319, CNOT11, DXO, PRKAR2A, MAML1, RARRES1, BEST1, MDM4, AMFR, MBTPS1, URI1, GXYLT1, SLFN12L, USP32, RHEX, TP53I11, NT5C2, MLLT10, GRHL1, ZNRF1, ATAD2B, GPR146, ZFYVE27, GARRE1, ZNG1E, CDH13, FMO4, CCR7, ADH7, RNF39, BRF1, TYROBP, RSAD1, MARK2, RIMKLB, IL4R, SPIDR, CUL2, MAN2A1, GLYR1, TMC5, ZBTB33, MAP3K14, PROX1, KCNE3, CAPN10, CBFA2T2, INPP5B

Column: pcbi.1010761.s009.xlsx-Epi_GEMs-V1586
Genes (48): SPATA20, GPD1L, SYNGAP1, ZNF121, CHML, TMEM86B, TRMT13, CPT1A, IQSEC1, DUSP22, SERPINB9, TENT4A, DDI2, ULK1, H2AZ1, ADAM17, USP33, MTMR6, NAIF1, JAK3, BTG2, ZNF383, PLPP3, IPMK, SPIDR, GPX3, GPR146, MBD5, SKIC2, PHC1, ASGR1, PFKFB4, APOA1, PRKCQ, NAB1, ZNRF2, GON4L, VIRMA, ZNF331, RINL, GATAD2A, TYW5, ENO2, SNRK, ITPK1, RFX2, RASA2, SDR42E2

Column: pcbi.1010761.s009.xlsx-Epi_GEMs-V1587
Genes (46): AGK, RNF146, CCL2, RABL2B, HP, TBC1D5, AGGF1, MICU2, SH2D2A, MVD, RAB21, CDK12, SERINC2, PHKG2, EXOC1, RUNX2, C2CD3, HACE1, GALNT2, TNFSF10, MATK, ZBED2, LEAP2, ARID4A, ZSCAN25, FHIP2B, SMCHD1, PREPL, CCDC88A, DENND6A, ENC1, ZNF573, CNPPD1, GNG11, CBX4, PRR4, ZHX2, TMEM144, NDOR1, PPIL2, FOXK2, MTHFR, GTF2H2C, C1S, SEC24B, RDH10

Column: pcbi.1010761.s009.xlsx-Epi_GEMs-V1588
Genes (47): USP4, TXNRD1, GCH1, PARP6, FAM217B, RUNDC1, FAP, ITGA5, BMP2K, FST, NR4A3, SRGAP2, TAPT1, POLD4, XPO6, FAR1, ACSS1, CYSRT1, XPNPEP3, UIMC1, VPS39, ZSCAN16, FOXK2, DDHD2, POM121C, CCDC146, HSDL1, WWTR1, NHERF2, PHF2, TCTN3, FEM1A, DMAC2L, GAPVD1, CLEC16A, TOM1, B3GNT2, DCAF1, SH2D3A, LGALS1, DOP1B, TMEM267, ZGLP1, RAB3D, IL4R, TMEM106A, AZGP1

Column: pcbi.1010761.s009.xlsx-Epi_GEMs-V1589
Genes (45): PSEN1, IFIT1, HGS, ARNT, SH2B1, TNRC18, ZNF441, CSF1, DGCR6, ABCA7, SPON2, BCL3, ZNF787, TBC1D2B, ANKHD1, PLAT, CAPN10, H1-2, RHOV, ZBTB48, DHX58, ZNF544, DHX8, TOGARAM1, NBR1, FZD3, PRKCA, ACSS1, ZNF329, SMPDL3A, SERPINE2, RBM43, FXYD3, BPIFB1, FRYL, ATXN2L, TPCN1, VCPIP1, ZNF836, TRAFD1, ARL5B, ZC3H12A, CMKLR1, PDP2, MAU2

Column: pcbi.1010761.s009.xlsx-Epi_GEMs-V1590
Genes (43): RABL2B, PIK3C3, SERAC1, TNF, HDAC7, YTHDF1, NBR1, TMEM191C, IGSF8, THRA, UBN2, NR2C2, ADAM15, TNK2, PIK3C2A, KSR1, HIP1R, HMBOX1, CHD1L, RUNDC1, GPATCH2L, COL1A1, TBC1D4, TRIM33, ACSF3, CAV1, ZNF862, TTC33, PTPRE, ZNF766, KBTBD7, CXCL5, GADD45B, RCBTB2, ARL4A, SNX27, ZC3H8, RNF19B, ADNP2, HIPK2, PLAGL2, SLC20A1, KLHDC4

Column: pcbi.1010761.s009.xlsx-Epi_GEMs-V1591
Genes (45): DIABLO, EXOG, SLC8B1, VPS18, NBPF19, IL4I1, ST3GAL6, NELL2, ZNF652, SBF2, ECHDC2, BLTP1, NOCT, WIPF2, SP1, USP9X, YLPM1, AVL9, TMPRSS11E, HEY1, PLCXD1, FYRD1, GK5, SERTAD2, NFKBID, AK9, FRMD8, POLK, LY75, APLN, BCAS4, ERO1B, PURB, ZNF236, CXADR, SGMS2, TSPYL2, RIMKLB, KIFC2, ABCG1, KRT86, TRIP12, MLLT3, ITPR1, TMEM182

Column: pcbi.1010761.s009.xlsx-Epi_GEMs-V1592
Genes (45): BTN3A1, IREB2, VPS54, LETMD1, NAA30, VPS8, DNASE1L3, SERTAD3, KIF13A, SHROOM1, SLC71A2, ZNF263, HPSE, NR2F1, FAM117B, BCL2L14, HSPA6, TMEM40, ESM1, DNAJC5, ATP6V0A2, VPS13B, FAAP100, KLHL27, EPS15L1, CKLF, NUP58, FAM193A, TRIP12, ZNF225, YTHDF3, DGCR2, NCOA4, AQR, MICAL2, DHX57, ADGRL4, ERAP1, CAV2, ZFHX3, SPRR3, OPA1, SMURF2, TAGLN, RNF38

Column: pcbi.1010761.s009.xlsx-Epi_GEMs-V1593
Genes (46): NEIL1, ZNF439, INPP5K, TSGA10, KLF8, WRN, MED16, IL3RA, SLC35E1, VPS13C, MGLL, CDKN3, AGGF1, RIGI, COLEC12, SLC7A6OS, STRBP, FHIP2B, OPN3, STAM2, MMEL1, ZSWIM8, AHR, HIP1R, ZNF669, EFHC1, KLHL26, NAAA, PEX6, OCLN, SWAP70, ZC3H8, BCL6, LY75, DOCK9, NSUN6, RNFT1, SEMA4A, ACP5, MTG1, YTHDC2, GSTA1, AGO3, ING3, LTB4R, TFDP2

Column: pcbi.1010761.s009.xlsx-Epi_GEMs-V1594
Genes (46): KLHL27, S1PR3, XPO6, KANSL1, BDKRB2, PEX39, HINFP, SPARCL1, MBD3, DPYD, ZNF8, HFE, GCLC, KMT5B, WDR6, B3GALT4, CYP2R1, SLC20A1, ING1, NAP1L5, DBT, TRIOBP, FAM111A, KAT2B, MFAP2, PRSS8, ANO6, GGA2, CDK5R1, NAA25, PPWD1, QTGAL, ZNF821, KRABD5, KLHDC4, COX7A1, NR4A3, RPA4, POMC, S100A7, CDKN1C, TPP2, CCNT2, SELP, FHL3, GDAP2

Column: pcbi.1010761.s009.xlsx-Epi_GEMs-V1595
Genes (45): PANK2, LRRC26, RAD54L2, S100PBP, ZNF845, INAFM1, LMTK2, ING5, AP4S1, SAMTOR, USP38, UBOX5, ITGB2, PLAU, HINFP, BNIP3L, CYBRD1, TNFRSF1B, APMAP, SMG5, ETV7, CXCL13, PRKCA, SELENOO, EAF1, TRAF6, INTS15, TNRC18, TIA1, TRMT10B, STK38L, B3GALT4, BICDL1, TASOR, MCPH1, FNDC3A, SPIDR, UHRF2, LINS1, ALDH1A1, RFNG, OCEL1, DNAJC13, SEMA4A, CCDC71L

Column: pcbi.1010761.s009.xlsx-Epi_GEMs-V1596
Genes (48): BPGM, TNFAIP3, ANKZF1, ACSS1, PREPL, MMP7, THBS4, BRD1, C1R, BACH2, VPS26B, UXS1, TUBE1, TLK1, GSDMB, RNASEK, HECA, EGR1, ABHD10, FANCA, RETREG3, DLG1, CYB5D2, EXOC4, CMTM8, ABHD17A, SP1, GPR27, ABRAXAS1, PHTF2, WAPL, ATG2A, ZNF420, ADHFE1, EP400, ASB7, ZDHHC7, NECAP1, GM2A, NR3C1, SNAI3, TPP2, DNAAF2, ZNF383, FES, ELAPOR1, NPTN, HYAL2

Column: pcbi.1010761.s009.xlsx-Epi_GEMs-V1597
Genes (46): SLC25A40, JMJD6, TOR1AIP1, GNL3L, ACYP2, APLN, SHROOM1, RIPK3, TMEM33, UBR3, NNT, PDE4DIP, ZNF84, APOOL, ZBTB20, BTBD7, TUT1, AOC1, PYROXD2, SFXN3, ABHD18, ANGEL2, GOLGA8B, TMEM127, VAV3, MIA3, SBNO1, ZNF526, IPO8, ADCY4, DNAJB4, DBT, TNFRSF21, DHX40, TMEM91, FEM1B, NT5C2, ELN, ZNG1B, SLC5A3, ETV2, ENO2, HACE1, NUDCD3, RNF41, TRMT13

Column: pcbi.1010761.s009.xlsx-Epi_GEMs-V1598
Genes (47): HPS1, CXCL11, MSL1, NACC2, TTC32, SETD2, RNF103, TENT5C, TNKS2, SPATA33, S100A7, PLAGL2, EIF5AL1, KLHL20, ETFDH, LRFN1, RAB11FIP2, CUX1, MIS18BP1, SMURF2, ATP13A3, PLXDC2, EML4, ABR, FGF4, RAD51B, NPIPB4, KCTD18, HS3ST3B1, PELI3, MMP9, POLR2M, PYROXD1, CASP2, PHTF1, GABBR1, SAMTOR, AQR, TTC31, ZFP14, TSC2, PRDX1, LAPTM4A, ARID1B, INSIG1, ASNSD1, MPP7

Column: pcbi.1010761.s009.xlsx-Epi_GEMs-V1599
Genes (48): GTF2H2, ASNS, SLC25A24, PHC1, GALK2, CYP2R1, GPANK1, PARP16, ZBED5, PTBP2, FMR1, CDK13, SORD, BLTP2, SPATA33, ING3, TAF1, SLC39A9, RABGEF1, RFX1, RBM15, C2CD5, SLC4A7, ZNF821, EPHA1, ACAT1, TRIM14, ZNF169, TRPV2, GATA2, PABPC1L, TUBE1, DNMT3A, FYCO1, CD74, SDE2, ATAD2B, FANCB, MYL9, COQ7, AGGF1, TSC1, CD70, PIK3C2A, AKT3, ATG2A, ZBTB2, TRAFD1

Column: pcbi.1010761.s009.xlsx-Epi_GEMs-V1600
Genes (42): PRR14, CA9, CHD7, CXorf38, STEAP4, MAPDA, VCL, KYAT1, KRIT1, DUS2, NVL, VPS36, TMEM131L, SMAD4, SIN3B, ZNF395, NBAS, CLEC7A, TBK1, RNF170, THAP2, GNB5, TCF7L2, BPGM, OLFM2, KSR1, EPAS1, TCEANC2, MEI1, KLHL26, ZNF266, ITGA2, WWP1, BCAS3, WDTC1, PRKCA, DDX39B, PPP4R3B, ZNF865, TCOF1, NAA16, CDKAL1

Column: pcbi.1010761.s009.xlsx-Epi_GEMs-V1601
Genes (46): ANKRD27, IQSEC1, NUDCD3, MICA, LAMC1, BCKDHA, ZNF280C, TC2N, NBEAL2, FAR2, PMS1, HNRNPUL2, PFKFB4, UBE3D, KLF12, KDM3B, NUDT7, SNX27, OSBPL5, JOSD1, TRIM33, HSDL1, MTREX, GATA3, RANBP2, AGA, UBE2V1, METTL3, GMFB, NEMP2, RDH11, CLMN, PLXDC2, BCL6, UBA7, ING5, SLCO4A1, ZKSCAN2, STX17, IL24, USP25, FAM117A, WDR83, DPF2, DYNC1LI2, MFAP5

Column: pcbi.1010761.s009.xlsx-Epi_GEMs-V1602
Genes (44): PDZD8, FBXO28, PDLIM3, SSBP2, PTPRS, CPSF7, MMRN1, PPM1M, AP4S1, CLASP2, ARHGEF9, FKBP15, TIPE1, H1-3, PDS5B, SGK3, ECD, DPEP2, ZNF875, CHERP, PITPNC1, SFXN5, AMN1, C6orf47, VIRMA, U2AF1, KLHL21, ZNHIT6, HMGCR, AKAP11, EZH1, CRABP2, PIGA, NTS, SELENOM, CKAP2, TMEM65, CEP162, SLC22A15, EHMT2, DOP1A, HGS, UBQLN2, INTS15

Column: pcbi.1010761.s009.xlsx-Epi_GEMs-V1603
Genes (46): CEP290, HBA2, SIN3A, PLPP5, WDR7, RBL1, CDS2, SLC39A9, TTF1, FKBP15, ARID3B, APOOL, LMBR1L, PCED1A, SECISBP2L, MRNIP, SOX9, YLPM1, RNF113A, PLEK, IRAK3, RASGRP1, LRRC17, MGST2, GATAD2B, VPS9D1, CGRRF1, CHERP, ATMIN, NAPEPLD, JHY, RPRD2, SACM1L, ZNF121, ARMCX5, RANBP6, CTBP2, MTF1, SLC35A1, CMTM4, IGHMBP2, ZNF43, SELENOO, IPMK, RUFY1, SPATA2L

Column: pcbi.1010761.s009.xlsx-Epi_GEMs-V1604
Genes (46): IL1RAP, ARHGAP27, SOCS1, RHOT1, UPP1, BACE2, CLDN5, MICB, CEMIP, ZNF525, MON1B, WDR11, CDK6, RNGTT, NBPF14, FAM199X, NDST2, DCAF8, RPRD2, PROB1, FLCN, CSKMT, SEZ6, SLC16A6, NUPR1, SHLD1, RBM45, UVRAG, POU2F1, RASSF4, PABIR2, ASPHD2, SEC23A, CLN3, CMIP, KIN, PHKB, DDHD1, ZNF845, ANKFY1, YOD1, ZMYM5, ESCO1, CEP162, INSIG1, DNAJC16

Column: pcbi.1010761.s009.xlsx-Epi_GEMs-V1605
Genes (47): SERPINB8, ARL8A, NDE1, USF1, CENPL, PHLDA2, MGRN1, ZFP62, UBE2C, CRABP2, TARS3, AP4B1, CLNK, CDKN1A, AARSD1, ZNF407, ZNF92, TTPAL, CBFA2T2, PADI4, CRCT1, AGO3, RBM47, PIGA, SHPRH, ZBTB48, JUNB, SOS2, MAFB, JARID2, ATF3, ZMAT3, PLEKHA2, PDPK1, SLC35E2B, RNF122, TOR1AIP2, CHCHD6, NUDT16, SORT1, MAP4K4, DHX30, TSPAN5, CCDC3, MGA, LTB4R, ZCCHC3

Column: pcbi.1010761.s009.xlsx-Epi_GEMs-V1606
Genes (47): COL6A3, ZNF668, MTMR4, TUBB2A, CAPRIN2, MCM5, PDK3, TMEM144, ALDH2, N4BP3, CCDC32, RBM47, FGL2, MMGT1, AMFR, CNST, ABRAXAS1, ZNF487, SHLD2, ZNF880, PXDN, SLC38A12, ZNF700, ASCL2, MFSD11, PRMT2IP, TAOK1, CLSTN3, MTMR12, ARHGEF9, STX3, N4BP2, PLEKHA1, FAP, SP2, OAS2, PDPK1, TRIM14, TXNDC16, PGAP6, RPS6KB1, FGR, RPRD1B, U2AF1L4, NFKBIB, TDRD9, TMED5

Column: pcbi.1010761.s009.xlsx-Epi_GEMs-V1607
Genes (44): AMPD3, CLASP2, TMEM200A, EXTL3, ESCO1, FHIP1B, TMTC1, H2BC11, VWA5A, HSPH1, KMT5B, XPA, ZNF814, ANKRD36B, ZXDC, PWWP2A, ZNF524, CLIP4, ITPKB, SMYD4, ZNF764, INPP5K, EPHA2, LILRB3, WWP1, NBEAL2, SUPT3H, TMCO6, ENTPD4, ATP2B4, VTI1A, UBA1, ZNF493, ABCA4, SEC23IP, MAP7D3, FOXO3, SNAI1, CHCHD6, CNOT11, SNRNP48, MPPE1, RAB3GAP2, IRF2BPL

Column: pcbi.1010761.s009.xlsx-Epi_GEMs-V1608
Genes (46): ZNRF2, BLOC1S6, DRC8, TSLIG3B, NUP210, STAMBPL1, DOCK9, ATXN1, ACTC1, FBXW7, WNT5A, SLC2A13, ABCG1, CLCN7, POLH, TMLHE, ITCH, LIPA, MAPK14, DUOX1, CMIP, RASA3, IL11RA, RAMP2, CCDC136, DNAJC27, BICD1, ORMDL3, LMCD1, CHERP, NIN, SNAI1, OLFML3, ZNF282, RHBDD1, QRSL1, ATP7A, PLCG1, UIMC1, RANBP9, TRIM8, MSL2, SLC25A26, C3orf38, FBXO41, DYRK2

Column: pcbi.1010761.s009.xlsx-Epi_GEMs-V1609
Genes (44): KLHL27, C11orf71, S100B, MPP7, ERGIC1, ZNF585B, BANP, CDYL2, DCAF16, ZSWIM9, CNOT6, R3HDM2, MAP2K7, SCAF8, MED13L, MKNK1, ABCG1, AP1G1, CBLL1, SPEN, ATF7IP2, ZC3H12A, ANKRD36B, RIPK2, IL36RN, ARIH2, NKRF, POLH, POGLUT1, ATE1, SIK3, NCOA2, SETD1A, SELE, RBM15, AQR, THY1, KLHL25, FBXO28, RNF43, TBC1D25, SLC26A11, MAFK, SELENOP

Column: pcbi.1010761.s009.xlsx-Epi_GEMs-V1610
Genes (46): MTMR1, RNF14, TADA2B, WDR89, DIDO1, ZDHHC21, FAM193A, PRKCA, RASA4, HARBI1, P4HA1, TBC1D31, HOOK3, TAMALIN, RPA4, PI4KA, TASOR, DGCR2, SNX13, HPGD, B4GALT5, PPP1R21, EIF2AK3, NRF1, RPS6KC1, ZNF430, CHRNB1, CUL9, NBR1, CDK12, FES, FOXP4, ANKRD17, SUPV3L1, SMG7, ALDH5A1, MAPKAPK2, RLF, TCFL5, CEP126, POC1B, LPAR5, ASB8, PABIR2, COL5A1, SLCO3A1

Column: pcbi.1010761.s009.xlsx-Epi_GEMs-V1611
Genes (46): KLHL17, NAIP, SAMD9, CLIC3, SPARCL1, EIF5A2, CRKL, RAI14, AASDH, RELT, VNN2, PIDD1, PRKX, XPNPEP3, RC3H2, ASB8, ZNF296, LILRB3, IRF7, SP1, MCTP2, GPR155, MAPDA, CRTC1, AP5Z1, SMAD4, NUDT19, TFE3, TCFL5, ORAI2, TCF20, TRAPPC8, TLNRD1, RXRB, MAPK11, TIFA, ZC3H18, HUS1B, MALT1, CFH, ZNF844, MALL, DHX40, HOOK3, PCIF1, ZNF282

Column: pcbi.1010761.s009.xlsx-Epi_GEMs-V1612
Genes (48): SEZ6, PSPC1, SDC2, KLHDC4, ZNF276, ARID1B, TMEM191B, SERPINA1, POLRMT, ZNF586, HSD17B7, GBA2, ARHGAP35, ID4, NOL4L, TYW5, SERTAD3, PANK2, SPRR2D, STAC3, TMEM164, XKR8, EDNRB, NAB1, CLDN11, POGZ, SMOX, HAUS2, PPP6R2, GSE1, CLEC11A, AASDH, ANKHD1, OTUD7A, TCTA, CKS2, E2F3, AP4B1, P2RX7, HSPA1L, DIS3, FBXO33, SPOPL, MFSD11, LRRC17, GCC1, ADPRH, ANGEL2

Column: pcbi.1010761.s009.xlsx-Epi_GEMs-V1613
Genes (42): CXXC1, CNTRL, LIPT2, DHRS3, HAS2, SBF1, CC2D1A, INKA2, NFX1, GPR155, ACBD4, PHKA2, ACLY, CCL4L2, BPGM, H2AZ1, RASGEF1B, BLNK, OXNAD1, ARHGAP12, ZCCHC7, GKAP1, SCX, ATG9A, FAM167B, SPHK2, R3HCC1L, HSPA6, USP47, KIFC2, H2AC8, MR1, SLC38A10, CLCN7, STX16, LTB4R, PPP1R3E, IL17RA, ZNF561, FMNL3, CLASRP, COL4A1

Column: pcbi.1010761.s009.xlsx-Epi_GEMs-V1614
Genes (44): DEFB1, TNRC6A, RNF141, ZBTB24, SPEN, HGS, OTULIN, PEX39, ARHGAP12, ELF3, SNED1, BCO2, SOCS5, MBD6, ZNF721, MAP4K5, CRLF3, LAMC2, NSG1, KCNE4, TUBGCP2, CNBD2, ZNF703, CDC42EP3, CD4, PRPF39, LPAR5, BORCS6, WDR89, NECAP1, ORC2, NLRX1, SLC37A3, SUPT6H, ANKRD17, TBCCD1, CPNE8, ZNF468, TRMT6, SKIC3, NUDT16, KIAA0586, MTMR9, GALNT7

Column: pcbi.1010761.s009.xlsx-Epi_GEMs-V1615
Genes (43): THBS1, TLE3, ARMC7, CEP170, GPALPP1, RIPK3, CKLF, HPS4, ESYT2, SYNE1, C6orf136, NOL10, UBE3D, FKBP11, SOX18, NAPB, DIABLO, THAP12, DENND10, CUL2, NF1, PGAP6, MMP17, TENT2, PHF8, ARAP1, RBM27, HPSE, MMAA, XPA, TOR1AIP1, NR2F2, MIA3, ATMIN, VCPIP1, C1GALT1, SLC17A5, INAFM1, POLR3A, ZNF394, TUBB, CDK13, SUCO

Column: pcbi.1010761.s009.xlsx-Epi_GEMs-V1616
Genes (43): RABGEF1, TMEM191B, BLTP3B, SLC16A11, CCDC152, TRAPPC2, CPEB2, COL6A3, TLR6, DHX30, BBC3, RBM26, C6orf136, RPS6KB1, ATG13, BASP1, TEP1, RLF, RAB4B, SRD5A3, SORT1, GALT, ZCCHC24, TRIM25, DDIT4, P2RX5, TSHZ2, MVD, WDR73, PHF7, FAM76B, RRM2B, ZNF267, TBC1D24, TWIST2, MYSM1, ATXN7, CDC20, IGHMBP2, CISH, VEZF1, LILRB1, TBC1D31

Column: pcbi.1010761.s009.xlsx-Epi_GEMs-V1617
Genes (41): ZBED6, NT5C3A, SLK, MIEF1, ZXDC, ARSA, STRIP1, C18orf32, STK38, ZNF517, TTYH3, CCR10, OTUD5, GAS1, HPS1, SCAMP1, PPIP5K2, TCHP, PLCXD1, RIN3, FBXO31, STRN, KLK5, UIMC1, PURB, RAB12, OCLN, MARCO, PIK3C3, SKIC2, SLC2A3, N4BP2, POLR2M, ZNF200, DPP8, SNAPC1, FAM53B, FBXO3, TMEM62, PROSER3, ADRB2

Column: pcbi.1010761.s009.xlsx-Epi_GEMs-V1618
Genes (46): OPN3, KIF5C, SEL1L, DDHD2, CRIM1, PITPNM2, THAP12, LPIN2, SCAMP4, MAGT1, AP1AR, CABLES2, ACP6, DPYD, NUP160, SCLT1, PIK3R1, EFNA5, CBFA2T2, STAG3, C3orf38, RAB2B, AMN1, ZNF675, XKR8, ENTPD4, MLLT3, RARA, PANK2, MBD5, INTS15, FRS3, EXOSC6, JAK2, ZNF75D, NACA2, COG2, PCNX1, DGCR2, COG5, TUBB4B, CPSF7, TOGARAM2, ARHGEF7, MGST2, HACD4

Column: pcbi.1010761.s009.xlsx-Epi_GEMs-V1619
Genes (45): MCEMP1, STAG1, LPAR2, NNT, GPHRB, LAMB3, USP49, DCAF5, TMUB2, PRSS57, PPP1R12C, NAA16, SPTBN1, KLHDC4, GRHL1, SBNO1, RAB3GAP2, CD96, H2AC25, OAS3, ORC4, DAB2, GARIN2, GNB5, CEP135, RPS6KC1, BTK, MTO1, C20orf204, H1-2, SMG6, SLC5A3, ZNF524, IFI44, METTL4, MMP2, PRRC2B, CYB561D2, TULP4, HBB, YPEL2, EXOC6, PTGIR, MAP2K7, DCAF1

Column: pcbi.1010761.s009.xlsx-Epi_GEMs-V1620
Genes (43): RASSF7, JAK3, VILL, RANBP10, H4C3, OXSR1, ZNF333, ARL14EP, NOCT, TRIM11, HACD1, VPS39, BMP2K, DTNBP1, POGK, OGG1, KRABD2, MARF1, NFKB1, APBB3, SEC16A, RGP1, MTRFR, ZNF600, HINFP, AGO1, SPOCK2, TRIOBP, DCLRE1C, DDIT3, HSPA1L, PXK, CAVIN1, TMEM181, RAB5B, FBXO28, BORCS5, POC5, U2AF1, DSC3, MCTP1, SRGAP2, TPP2

Column: pcbi.1010761.s009.xlsx-Epi_GEMs-V1621
Genes (46): SLC26A2, APH1B, ANKDD1A, ZNF562, BTAF1, KAT7, PHKB, SECISBP2L, H4C16, RIN3, SLC22A15, ATXN7L1, WDR73, FGF7, EXOC2, CCL23, DHX38, MAP3K1, H2BC15, LATS1, MTMR12, UBE2V1, RHCG, VPS18, RGP1, SORD, APPL1, EPHB6, HERC3, PLPPR2, SDC1, ECE1, MLYCD, CPEB4, COL8A1, SLC5A3, NRL, ZNF761, MMP23B, SPOPL, ZNF546, ATOSA, NAIF1, AGO4, C6orf47, AEBP2

Column: pcbi.1010761.s009.xlsx-Epi_GEMs-V1622
Genes (50): CUL4B, LYPLAL1, ZNF134, CSNK2A2, ERMAP, SENP3, ZNF692, TNFAIP3, SUMO4, FDCSP, TXNRD1, COL19A1, AGR3, EIF5AL1, RHOV, ZNF160, KCNJ2, CCDC146, ZMYND11, MALT1, ATP6V0A2, MX1, SYCE1L, HPS4, BRF1, HAGHL, SKIC2, SLC9B1, NECTIN2, MMP14, GRN, RAB31, CXCL9, AGO1, SDR39U1, PPM1A, ZBTB2, RCOR1, APMAP, TRIOBP, HELZ2, SPATA6, ZNF776, MED26, NPIPB5, CD55, SLC15A4, BRAF, CLMB, FKBP4

Column: pcbi.1010761.s009.xlsx-Epi_GEMs-V1623
Genes (47): ARHGEF9, OLFML2A, KLHDC7B, NUP214, FCAR, LMNB1, ZNF76, RNF24, NISCH, H6PD, TSPYL2, TRAF6, CHD1L, CBLB, KLF7, SAT1, ATP13A3, BORCS6, GPALPP1, AKAP12, CHN1, ISG20L2, LRCH3, IL6R, MAPKAPK2, ALKBH6, KAT6A, SPRR2A, HBA1, FAM76A, MED14, RNF135, SFXN3, DCAKD, MTUS1, THY1, ZNF251, SKI, CIC, HARBI1, SKIC3, CTHRC1, PTER, SLC27A2, RPS6KA4, SMARCA2, PPP3R1

Column: pcbi.1010761.s009.xlsx-Epi_GEMs-V1624
Genes (48): FNDC3A, PBRM1, SPIN2B, PLOD2, PDE9A, TXNDC16, AP4B1, RERE, SGSM2, ZNF862, NACA2, SEC16A, ZDHHC18, SEC24B, PRCD, SERPINI1, CRTC2, RNF130, LAMB3, ZNF628, ZNF689, PDGFA, ZNF740, MYSM1, POLD4, KCTD20, BLTP3B, ATG7, WBP2NL, HDAC7, RAMP2, IL3RA, GEMIN7, ADNP2, BLTP1, BKGD, ZNF524, IVNS1ABP, PTPN12, AQP3, TRIM46, CSTF2T, TREM2, POLG, HELQ, AQP1, TAOK2, APOBEC3C

Column: pcbi.1010761.s009.xlsx-Epi_GEMs-V1625
Genes (48): TOB2, NISCH, RHOV, F8A1, SLC9A9, ETV6, ZNF212, PRPF3, ST3GAL2, TRAFD1, RBM48, WDFY2, CYP4V2, G0S2, ARHGAP35, TTLL4, ERCC5, TAB3, METTL22, MATK, ZFP62, GTPBP1, CNOT8, SLC4A8, AP1AR, HTRA1, MOB1B, SECTM1, PLTP, PTGDR, SRRT, SNX29, IFITM3, MAGIX, OCEL1, TOP2B, EDEM1, RNASEK, GNS, MOAP1, ZNF587B, GALNT11, ST3GAL1, MDFIC, SH3YL1, ATXN2, ZNF738, SDC2

Column: pcbi.1010761.s009.xlsx-Epi_GEMs-V1626
Genes (46): MON2, DMKN, AMFR, STYX, FAM193A, ZBTB7B, AMMECR1, ZNF318, LEPR, TRAF1, GMCL1, MIA3, PNPLA6, HAUS3, RFESD, GNG11, HSF4, TMEM144, RPS29, NDRG1, DSC3, EPHA2, MCM3AP, VPS18, RAI14, MAPK8IP3, H2AC8, TBC1D10B, USP33, RFWD3, SPIN2B, MAP3K11, KRABD5, CD70, AEBP2, DENND4A, CCL21, RNF113A, DENND3, VIPR1, SLC31A2, U2AF1, EGLN3, KIAA0319L, WDTC1, SEC23A

Column: pcbi.1010761.s009.xlsx-Epi_GEMs-V1627
Genes (45): SMYD4, MRNIP, VPS18, PTPN12, SLC25A45, DGLUCY, UGCG, SPSB2, CCL5, KBTBD3, TMEM131L, RBM33, MARK2, DPY19L3, BBIP1, SRGAP2, KMT2C, HYPK, WDR7, PDZD8, HTT, GLIPR2, CTBP1, KAT8, EP400, DSP, CHD7, CBLL1, RALGPS2, AP1G1, BCL2, ARRDC4, TRMT13, LGALS9B, DGKQ, TUBB2B, STX16, ZNF395, ZDHHC20, SCN9A, AGK, PAQR7, DHX8, PPFIA1, AP3M1

Column: pcbi.1010761.s009.xlsx-Epi_GEMs-V1628
Genes (47): RSAD1, PABPC3, HENMT1, BCL2L1, ITM2C, MAOB, FBXW7, TPRG1, SPHK1, VPS52, ZBTB44, TRIB3, DENND6B, EML3, TRRAP, ERMAP, CDK17, SRGAP2B, CRTC2, TM7SF2, HDAC7, RECQL, ANKRD27, TRAF6, AGO4, MSH3, MEMO1, RARA, PAQR8, YY2, RFNG, RGS5, PATZ1, POU3F1, PLEKHN1, SPOPL, XYLT2, ACVRL1, COL6A2, STX17, SPMIP8, HYCC2, CNNM3, STAT5B, KDM6B, SGF29, BACE2

Column: pcbi.1010761.s009.xlsx-Epi_GEMs-V1629
Genes (45): EXOC3, RNF111, PLEKHG3, CBLL1, AGO2, KREMEN2, LMTK3, MMAA, ERRFI1, RNF113A, CYRIA, TTPAL, STRIP1, L3MBTL3, ZMYND8, CDH13, CLN8, SCYL2, ATP10A, USP9Y, ABHD3, THY1, GIPR, NOL9, C1QA, PYROXD2, SCAMP4, SELENOO, DCAF5, SLC18B1, ORC2, KCNMB3, H2AC20, RABL2A, MKLN1, PPWD1, STIM2, BCL9L, GRK5, PYROXD1, CLDN3, RELN, C11orf71, SFXN5, PRDX1

Column: pcbi.1010761.s009.xlsx-Epi_GEMs-V1630
Genes (44): PRKACB, DUOX1, MRNIP, HPSE, ACKR3, SMIM1, CUX1, ARAP2, GK, CYSRT1, LIPE, VPS36, TSPOAP1, TRMO, CREBZF, PDE4DIP, DENND1C, MRI1, HBA2, HSPBAP1, ZRSR2, PAFAH2, GTF3C1, CLMN, AEBP2, HCK, ZNF280B, CNOT11, NECTIN2, FCSK, VAMP4, RASA4, TIMP3, SLFN13, TNFRSF11B, GJA1, BCDIN3D, RGCC, UGDH, OLFML2B, MX2, CLEC4C, ATXN2, MR1

Column: pcbi.1010761.s009.xlsx-Epi_GEMs-V1631
Genes (45): UXS1, ZNF227, FAM199X, SKIC3, STK11, SLC27A3, GABPA, OCEL1, SLC9A6, JOSD1, LYRM9, MINDY1, TYK2, CORO7, ATG14, POGZ, NCR1, CSTF2T, STRIP1, ADAMTS9, GOLPH3, RPL3, UBASH3B, CTCF, KIF1B, OBI1, VPS39, STXBP2, SEMA6B, TRAK2, DYSF, GARRE1, CCDC159, NAA30, SLC16A6, WDR37, ZBED2, CBX4, RP2, TAF3, PRSS27, FUOM, SENP7, CNBD2, IFIT5

Column: pcbi.1010761.s009.xlsx-Epi_GEMs-V1632
Genes (43): EXOSC6, ZFP30, SLC39A9, ZMYND8, GPX1, SLC15A4, SLC12A6, CAMTA2, ATP6V0A1, FOXO1, ZNF544, CCDC97, KDM5C, ARID4A, ZNF638, EHBP1L1, ANGEL2, FBXW4, TAF3, CCDC88A, IVNS1ABP, ZNF778, ATP7A, NPLOC4, RALGAPB, RRM2, PROB1, RPRD2, UNK, ADNP2, CDKN1C, ZFYVE26, TLE1, ZNF624, TBX1, CASP2, H3C10, ZNF692, PDS5A, POLR3E, ATP11A, BCL3, EID2B

Column: pcbi.1010761.s009.xlsx-Epi_GEMs-V1633
Genes (48): DGKA, MBOAT7, KRT1, TYW5, HDAC7, LMO7, LGALS8, RBM10, PCNX2, AKTIP, FICD, ZNF467, FAM221A, ANKRD22, VEZF1, PLEKHG3, XKR8, CSGALNACT2, NF1, VPS18, CCL8, DUSP6, ZNF687, VCAN, IKZF3, ABHD15, CXXC5, LTB4R, IKBKB, PCLAF, MED29, FEM1C, SUPT6H, UBXN2B, NUP160, PPP1R15B, VPS11, MEF2D, SCPEP1, FOSB, HEG1, TSLIG3B, ZNF862, GTF2H2, MACC1, CXCL13, ISG20L2, TNIK

Column: pcbi.1010761.s009.xlsx-Epi_GEMs-V1634
Genes (48): DHX34, RDH10, MEF2C, NCOA6, NOL12, ABR, DDX19A, RRP12, FBXW11, SPIN2B, STRN, SLC25A30, PGGHG, PUS7L, RNPC3, GZF1, CCDC180, EPC2, TANGO2, SCAPER, STRN4, GHRL, KMT5C, SERAC1, EXOC1, MARCO, MTMR3, CRISPLD2, TOP3A, ANKRD28, TMC5, PLCG1, YPEL2, ZYG11B, ARL17A, ZFX, ATXN7, DMAC2L, GPD1L, MAPKAPK2, SPTY2D1, SPARCL1, WIPF3, UBAP1L, HMG20A, CYB5D1, EHF, WDR59

Column: pcbi.1010761.s009.xlsx-Epi_GEMs-V1635
Genes (45): PTAR1, WDFY4, CEP192, ZNF451, TBC1D15, CSGALNACT2, ASAP1, VAMP4, TPRG1, DUSP22, PIAS3, PPP6R2, ACAP3, PCNX2, TRPM2, TMEM127, NICN1, PRKACA, CXCL10, EXOC8, MBD3, APOBEC3F, ZNF26, TLR2, MMP23B, MMP3, STEAP1, SIMC1, PRKAB2, FBRS, IFRD1, CYTH3, CCDC28A, PHLDB3, SLC35E2B, PDK1, AP3M2, MEF2D, SLC24A1, CMTR2, TP53INP1, ZNRF1, XIAP, ZHX3, FGR

Column: pcbi.1010761.s009.xlsx-Epi_GEMs-V1636
Genes (47): SP4, B3GNT2, RFX1, FADS3, DCP2, MTUS1, USP20, PHF8, SBF2, HIRA, ATF1, GGA2, CYP3A5, MARK2, H6PD, NEIL2, RALGAPB, PCMTD2, ZC3H7A, JARID2, QSOX1, RECK, KLF11, LYAR, GPATCH2L, ATG9A, PXYLP1, SNCG, METTL18, FBXO9, THRA, CSTF2T, ZMIZ1, LMOD3, PTGER2, SPATA33, IKZF3, METAP1D, SERPINB13, COG1, SCT, PHC1, TNKS, IDE, PNP, ATP2B4, ATP6V0A2

Column: pcbi.1010761.s009.xlsx-Epi_GEMs-V1637
Genes (43): PRR4, STRADA, HMGCS1, USP25, ORAI2, BRD1, PGAP3, CAMK1D, KMT5B, SACM1L, ATAD2, BEND7, FAM219B, POC5, DPYD, MZF1, ORC4, DENND10, SLC7A11, CTBP1, HPS4, RBM12, C2orf68, DDX19A, PGD, MT1G, C3, H2AC8, RAP2C, FES, SH3YL1, OLFM2, TBL1X, SMIM8, HIPK1, NLRX1, ZNF264, TNFRSF21, MAP4K4, TBC1D15, FOXK2, HIF1AN, TMEM191C

Column: pcbi.1010761.s009.xlsx-Epi_GEMs-V1638
Genes (46): SCAPER, C10orf95, CALCOCO1, ZNF280C, MRTFB, CD200, TRAPPC5, VPS39, GNS, CASD1, ATXN3, S100A16, MTM1, DENND2D, RNF216, TAF6L, ZMYND11, PHLDB3, LCORL, EML3, ERMP1, ZFAND2A, DAAM1, S100P, SUPT20H, GPR155, UIMC1, DENND4B, S1PR1, VCPIP1, AVL9, FGD3, TBP, KIFC2, ANKRD35, MICAL3, CEP120, SHROOM4, AEBP1, VPS13B, BNIP3, PDE4DIP, RBM41, RPS6KA5, SCAF4, TNK2

Column: pcbi.1010761.s009.xlsx-Epi_GEMs-V1639
Genes (48): ADAM12, HMGCR, N4BP2, CALHM2, BLM, NCF1, MARK2, STK26, WASHC2C, SPMIP4, AHI1, SMOC2, ZFAND4, ARNT, PXK, ZNF331, CERK, ZC3H7A, SSX2IP, ELAPOR1, CCDC82, RNF111, CHD1L, TLR1, GIMAP6, TARBP1, WIPF2, ZBED4, AHCYL2, MKNK2, TBC1D20, VPS52, THAP12, TMEM120B, POU2AF1, MED17, FANK1, CCR10, POGLUT1, REL, NUP107, MED13L, NECAP1, RHBDF2, SIPA1L1, DENND5A, MCAM, LRP2BP

Column: pcbi.1010761.s009.xlsx-Epi_GEMs-V1640
Genes (44): HNRNPUL2, TMEM164, CLN8, LPCAT4, TMED5, TK2, USP36, SPOCK2, GTF2IRD2, HDAC4, NCOA4, BLVRB, TP53INP1, TPM2, PHF12, RNF220, SLC9A9, UHRF2, TMCC1, ISG20, ENO2, TASOR, MED15, EHMT2, ZSWIM8, AFF1, ZNF644, PLXNA3, CCDC102B, PPP2R2B, CCL5, TAOK1, NICN1, ATP11B, PTPRN2, JAKMIP2, HSPH1, ZNF692, KBTBD3, SEMA3C, RNF4, MTM1, PRSS23, EPM2AIP1

Column: pcbi.1010761.s009.xlsx-Epi_GEMs-V1641
Genes (45): ARK2N, RPL7, ANGEL2, ZNF266, PFKFB3, DUSP23, ATG9B, ARHGEF3, SPTY2D1, ZNF740, PRR14, SIPA1L3, SYNJ2BP, IQCB1, CKAP2, RNF24, STRBP, SLC43A2, CGAS, ADM, FAM199X, H1-4, SGTB, ZNF552, RABGAP1, MT2A, SYCE1L, HIP1R, CENATAC, TMEM40, KLHL26, CENPV, FAM76B, ZNF780B, IST1, GATAD1, SPIN2B, CHD1L, THAP5, PUM2, SLC7A5, MRI1, DCAF15, CDKAL1, PHF6

Column: pcbi.1010761.s009.xlsx-Epi_GEMs-V1642
Genes (46): STAB1, GGA2, NBPF10, PRCD, WDR11, SPIN2B, TRMT1, CWC25, KRTDAP, METTL17, THY1, ZBTB25, DAGLB, RAB12, MSLN, KDM1B, CHUK, PRR4, ABHD3, DDX51, LRRC8B, ZNF563, NUDT17, STEAP1, KLHL27, MTUS1, HAGHL, CSKMT, PSPC1, ADAM19, MTHFSD, RASA2, ATOSB, BRICD5, TSLIG3B, PALMD, RBMXL1, NBAS, ZBTB7B, HELZ, CYBRD1, ACSL1, NOD2, NRP1, APBB3, IRGQ

Column: pcbi.1010761.s009.xlsx-Epi_GEMs-V1643
Genes (45): GALC, CXXC5, SOCS5, CEPT1, CAMKK2, MFSD8, AKAP10, GPR27, ANKHD1, ZBTB39, MPP1, TCP11L2, ATP11A, CWF19L1, IL1RN, GSDMB, ANXA1, UGCG, CHN2, ZNF155, PAQR7, UBR5, MYCL, PHC1, MOSPD2, MYB, RFX1, RAF1, ATG9A, CASP10, ASXL2, FAM91A1, ZNF430, THAP12, PECR, TRAF3, KBTBD7, SPATA13, STARD3, COL18A1, ADARB1, TFPI2, PGF, KLHDC10, CUTC

Column: pcbi.1010761.s009.xlsx-Epi_GEMs-V1644
Genes (44): ZNF236, STARD3, SLC11A1, PROSER3, HAS2, TOP3A, NPRL3, MAP1LC3B2, OXR1, KBTBD2, RPS6KA3, MSL2, COL19A1, PPP3CB, RNF4, ZNF467, PCSK1N, NOL12, RBM15, C2, AKR1C3, MIIP, MAP3K7CL, CDK17, PHF7, SIN3B, RASGRP3, SNAP47, SYNM, XRRA1, ZNF324, LY6K, LMBRD2, ZNF84, SPRTN, RUFY1, AP4E1, NPRL2, ZNF335, TNPO3, EXOG, HEXIM1, ARHGEF37, PDGFRA

Column: pcbi.1010761.s009.xlsx-Epi_GEMs-V1645
Genes (45): BBS9, CSF3R, ZNF544, GMIP, KSR1, CHM, TXNDC11, ECM2, CCDC14, CAPRIN2, EXOC4, KAT6B, MAVS, ATE1, ELN, TBL1X, KDM6B, FRMD4B, GTPBP10, TBC1D4, CAVIN1, CCNB1, PIK3CB, ZNF641, ELMOD3, PPTC7, ZKSCAN8, TMEM209, SEMA4F, CCDC142, ERO1A, ERMAP, GBP1, ZC3H12A, MTMR6, KRT75, SLC9A9, EXTL3, ST3GAL1, LRRC27, PRXL2A, CBLL1, RRN3, FAM217B, CRCP

Column: pcbi.1010761.s009.xlsx-Epi_GEMs-V1646
Genes (46): RPS6KB1, LRRC14, ARID4A, ZNF354B, RENBP, PARP4, CLDN5, POM121C, DYRK2, MTM1, TOM1, KLK6, WDR48, LCE3D, JAK2, MON2, FBXW11, KLHL20, GPANK1, ZXDC, SOCS5, HHEX, FOXO1, ICA1, PRKAG2, UFL1, AMPD2, RNF41, MAP1LC3A, SAMD9, TNFRSF10D, TGFBR3, FKRP, KLF9, CENPT, DAPK1, RLN2, RPP21, ZNF585A, LZTR1, APOD, SFXN5, PHACTR1, P4HA1, AP2B1, CA9

Column: pcbi.1010761.s009.xlsx-Epi_GEMs-V1647
Genes (42): HOPX, RPGR, ADAT1, GCH1, ZNF761, TADA2B, SYNJ2BP, SLC25A30, CCDC18, TNFRSF4, RNF43, CRTC1, PSPC1, TMX3, GDAP2, SCML4, TRAFD1, STARD4, KMT5B, FAM8A1, SYP, PLAGL1, INO80D, GAK, ATG2B, NOTCH2, ZNF160, SOSTDC1, ZNF487, TCF7, NELL2, USP12, RPRD2, INTS4, NACA2, CENPB, ADIRF, HMGCR, MAP3K7, AZGP1, CLEC2D, TAMALIN

Column: pcbi.1010761.s009.xlsx-Epi_GEMs-V1648
Genes (44): WWTR1, ANKMY1, TAF1, CFAP20, ID2, LAPTM4A, TSC2, ZC3H7A, URGCP, ZMAT1, UPF3B, DMTF1, STIM1, GDF15, STIM2, CDH23, BTBD7, PTGR3, TNNT3, ZNF682, DHX57, SHLD1, PRKCD, RNF41, CWC25, NOTCH4, ZRSR2, PHLDB3, ASNSD1, HSPH1, RNF214, VILL, PLPP5, PLAGL2, SAMD4B, FNIP2, TRAPPC10, FAM217B, GPX3, DUSP4, TASOR, YPEL2, CAMK1D, C1R

Column: pcbi.1010761.s009.xlsx-Epi_GEMs-V1649
Genes (48): CCSAP, WDR37, SMG6, PREPL, KLHDC4, MPZ, TNFRSF18, ZNF761, KLF9, NT5C2, AP1S2, CSNK2A2, GOLGB1, GSAP, TBC1D9, LGMN, MPHOSPH9, SNX13, TNNC2, DHFR2, PGF, CCN5, RBM12, CPNE2, CDK5RAP1, UBLCP1, TTLL3, SETD4, FNIP2, TMEM131, CSTB, ARB2A, PIGB, CTBP2, ZNF493, ASB7, SIPA1L1, ABCA5, ZNF414, TNFAIP6, TAF6L, COX18, H2BC11, CSNK1G3, RANBP2, PPM1F, POLM, COP1

Column: pcbi.1010761.s009.xlsx-Epi_GEMs-V1650
Genes (47): GCA, CD300A, SLC4A8, ANKRD44, PHKG1, HSD17B7, SLC6A16, BROX, ANTXR2, DAPL1, WBP1, BCAM, LY6K, DUS2, GCHFR, MAPK14, RUFY2, SYNC, ICE2, NFX1, MTM1, ZNF432, EXOC4, ZNF562, PIEZO1, TMTC1, SPATA6, NR2C1, FRMD8, SIN3A, ZNF468, ARK2N, ZNF770, KLK10, MFSD8, KIAA0232, PDGFA, RALGAPB, TRIB1, KCNMB3, PAPOLG, BRSK1, USP28, SELP, TMOD2, IDE, VCPIP1

Column: pcbi.1010761.s009.xlsx-Epi_GEMs-V1651
Genes (42): CCL28, SETD7, WDR89, ZNF331, ZNRF2, UBXN2A, PMEPA1, ZNF587B, LIPT2, PLEKHH2, CDK12, PGPEP1, CXCL3, STAT5B, SPRTN, LEF1, PIK3C3, PPP1R9B, TMED8, RPAP2, EPS15L1, BEX2, SBNO1, C1orf56, SLC71A2, PTGR3, MSL1, PDS5B, ARMC7, ABR, SETD2, GJA4, CDH23, CTBP2, PDE4DIP, CHORDC1, RAB3GAP2, TRAFD1, STAG1, AMMECR1, ITGAE, HEY1

Column: pcbi.1010761.s009.xlsx-Epi_GEMs-V1652
Genes (43): RAB4B, CGRRF1, CDCA7, ARMC7, IDE, CEACAM6, NR2C1, DDX60, ESF1, CSF2RB, TRAPPC5, EXD3, ITGA1, C21orf91, STXBP6, CMTM8, TUBD1, SOCS7, TTC32, POM121C, C3orf62, MAN2C1, XPNPEP3, C20orf204, IGSF8, TANGO6, ARID2, UGCG, SQLE, STS, CIITA, LAMC2, ZFP91, PPM1F, KCNN4, RTKN2, ZNF141, ARHGEF3, UQCC5, JAK2, THAP1, FCHO1, PLB1

Column: pcbi.1010761.s009.xlsx-Epi_GEMs-V1653
Genes (47): POLG2, ELK3, STAM2, ANO9, HMGCS1, SPTLC2, CD200, THUMPD1, ITPR2, CENATAC, SMOX, PGBD2, POLL, ZNF383, HP, TMEM156, COQ7, POU5F2, FBXO28, CREB5, IL18R1, PTAR1, IKBKB, INPP5B, PAQR8, LAMC2, CRIM1, TLR7, PDK3, FBXO3, PPTC7, LPGAT1, TMED5, PPFIBP1, RELCH, EXOG, TMED8, KIAA0319L, GNG11, RPAP2, USP36, SNIP1, NPRL2, AQP9, ATXN2L, COG3, RASA1

Column: pcbi.1010761.s009.xlsx-Epi_GEMs-V1654
Genes (47): TENT2, SAMD1, HACD4, PIGB, GNG11, CHRNE, MAFB, KRTDAP, ZNF48, LRP2BP, ZNRF2, ZNF420, TAF13, VIRMA, KDM4B, PPM1K, CENPM, BMI1, ZNF592, PDPK1, SLC35E1, SH3BP2, EXOC4, EP300, RUNX1, CCDC91, ATXN3, RIT1, CCP110, RETREG1, IL13RA1, FGFBP2, MOSPD2, RNF144B, MYLIP, DDHD2, ZHX2, EPHA1, SPHK2, PIP5K1B, KRT8, ZC3H18, MAP2K6, MSR1, TRIM35, KLHL18, FAM76A
